Paper: PMC12140016
Source: Rummagene, which extracts columns of genes from supplementary tables. Genes are given as human symbols even where the study used another organism, and not in the table's order.

Column: supplementary_data_2_(importance_scores_and_frequency_distribution_of_motifs)_bbaf260.xlsx-TF_motifs_scores-tf_name; supplementary_data_2_(importance_scores_and_frequency_distribution_of_motifs)_bbaf260.xlsx-TF_motifs_frequency-tf_name
Genes (617): ALX3, ARGFX, ARNT2, ASCL1, ATF2, ATF3, ATF4, ATF6, ATF7, ATOH7, BACH1, BACH2, BARHL1, BARHL2, BARX1, BARX2, BATF, BATF3, BCL11A, BCL6, BCL6B, BHLHA15, BHLHE22, BHLHE23, BHLHE40, BHLHE41, BNC2, BSX, CDX1, CDX2, CDX4, CEBPA, CEBPB, CEBPD, CEBPE, CEBPG, CLOCK, CREB1, CREB3, CREB3L1, CREB3L4, CREM, CTCF, CTCFL, CUX1, CUX2, DBP, DLX1, DLX6, DMRT3, DMRTA1, DMRTA2, DMRTC2, DPRX, DRGX, DUX4, DUXA, E2F1, E2F2, E2F3, E2F4, E2F6, E2F7, E2F8, EBF1, EBF3, EGR1, EGR2, EGR3, EGR4, EHF, ELF1, ELF2, ELF3, ELF4, ELK1, ELK3, ELK4, EMX1, EMX2, EN1, EN2, EOMES, EPAS1, ERF, ESR1, ESR2, ESRRA, ESRRB, ESX1, ETS1, ETS2, ETV1, ETV2, ETV3, ETV4, ETV5, ETV6, ETV7, EVX1, EVX2, FERD3L, FEV, FEZF2, FIGLA, FLI1, FOS, FOSL1, FOSL2, FOXA1, FOXA2, FOXA3, FOXB1, FOXC1, FOXC2, FOXD1, FOXD2, FOXD3, FOXE1, FOXF2, FOXG1, FOXH1, FOXI1, FOXK1, FOXK2, FOXL1, FOXN3, FOXO4, FOXO6, FOXP1, FOXP2, FOXP3, FOXP4, FOXS1, GABPA, GATA1, GATA2, GATA4, GATA5, GATA6, GBX1, GBX2, GCM1, GCM2, GFI1, GLI3, GLIS2, GLIS3, GMEB2, GRHL1, GRHL2, GSC, GSC2, GSX1, GSX2, HAND2, HES1, HES2, HES5, HES6, HES7, HESX1, HEY1, HEY2, HIC2, HIF1A, HINFP, HLF, HMBOX1, HNF1A, HNF1B, HNF4A, HNF4G, HOXA1, HOXA10, HOXA2, HOXA3, HOXA4, HOXA5, HOXA6, HOXA7, HOXA9, HOXB1, HOXB13, HOXB2, HOXB3, HOXB4, HOXB5, HOXB6, HOXB7, HOXB8, HOXB9, HOXC10, HOXC11, HOXC12, HOXC13, HOXC4, HOXC8, HOXC9, HOXD10, HOXD11, HOXD12, HOXD3, HOXD4, HOXD8, HOXD9, HSF1, HSF2, HSF4, IKZF1, IKZF2, INSM1, IRF2, IRF3, IRF4, IRF5, IRF6, IRF7, IRF8, IRF9, ISL2, ISX, JDP2, JUN, JUNB, JUND, KLF1, KLF10, KLF11, KLF12, KLF13, KLF14, KLF15, KLF16, KLF17, KLF2, KLF3, KLF4, KLF5, KLF6, KLF7, KLF9, LBX1, LBX2, LHX2, LHX5, LHX6, LHX9, LIN54, LMX1A, LMX1B, MAF, MAFA, MAFF, MAFK, MAX, MAZ, MEF2A, MEF2B, MEF2C, MEF2D, MEIS1, MEIS2, MEIS3, MEOX1, MEOX2, MGA, MITF, MIXL1, MLX, MLXIPL, MNT, MNX1, MSANTD3, MSC, MSX1, MSX2, MTF1, MXI1, MYB, MYBL1, MYBL2, MYC, MYCN, MYF5, MYF6, MYOD1, MYOG, MZF1, NEUROD1, NEUROG1, NEUROG2, NFATC3, NFATC4, NFE2, NFIA, NFIB, NFIC, NFIL3, NFIX, NFKB1, NFKB2, NFYA, NFYB, NFYC, NHLH1, NHLH2, NKX2-2, NKX2-3, NKX2-4, NKX2-5, NKX2-8, NKX6-1, NKX6-2, NKX6-3, NOTO, NR1D1, NR1D2, NR1I2, NR1I3, NR2C1, NR2C2, NR2F1, NR2F2, NR2F6, NR3C1, NR3C2, NR4A1, NR4A2, NR5A1, NR6A1, NRL, OLIG1, OLIG2, OLIG3, ONECUT1, ONECUT2, ONECUT3, OSR1, OSR2, OTX1, OTX2, OVOL1, OVOL2, PATZ1, PAX1, PAX2, PAX3, PAX4, PAX5, PAX6, PAX8, PAX9, PBX1, PBX2, PBX3, PDX1, PGR, PHOX2A, PHOX2B, PITX1, PITX2, PITX3, PKNOX1, PKNOX2, PLAG1, PLAGL2, POU1F1, POU2F1, POU2F2, POU2F3, POU3F1, POU3F2, POU3F3, POU3F4, POU4F1, POU4F2, POU4F3, POU5F1, POU5F1B, POU6F1, POU6F2, PPARD, PPARG, PRDM1, PRDM9, PROP1, PROX1, PRRX1, PRRX2, RARA, RARB, RARG, RAX, RAX2, RBPJ, REL, RELA, RELB, REST, RFX1, RFX2, RFX3, RFX4, RFX5, RFX7, RHOXF1, RORA, RORB, RORC, RREB1, RUNX2, RUNX3, RXRB, RXRG, SATB1, SCRT1, SCRT2, SHOX, SIX1, SIX2, SMAD2, SMAD3, SMAD5, SNAI1, SNAI2, SNAI3, SOHLH2, SOX10, SOX12, SOX13, SOX14, SOX15, SOX18, SOX2, SOX21, SOX4, SOX8, SOX9, SP1, SP2, SP3, SP4, SP5, SP8, SP9, SPDEF, SPIB, SPIC, SREBF1, SREBF2, SRF, SRY, STAT1, STAT3, TBP, TBR1, TBX1, TBX15, TBX18, TBX19, TBX2, TBX20, TBX21, TBX3, TBX4, TBX5, TBXT, TCF12, TCF21, TCF3, TCF4, TCF7, TCF7L1, TCF7L2, TCFL5, TEAD1, TEAD2, TEAD3, TEAD4, TEF, TFAP2A, TFAP2B, TFAP2C, TFAP2E, TFAP4, TFCP2, TFDP1, TFE3, TFEB, TFEC, TGIF1, TGIF2, TGIF2LX, TGIF2LY, THAP1, THRA, THRB, TLX2, TP53, TP63, TP73, TRPS1, TWIST1, UNCX, USF1, USF2, VAX1, VAX2, VENTX, VEZF1, VSX1, VSX2, XBP1, YY2, ZBED1, ZBED2, ZBED4, ZBTB11, ZBTB12, ZBTB14, ZBTB17, ZBTB18, ZBTB24, ZBTB26, ZBTB32, ZBTB33, ZBTB6, ZBTB7A, ZBTB7B, ZBTB7C, ZEB1, ZFP14, ZFP42, ZFP57, ZIC1, ZIC4, ZIC5, ZIM3, ZKSCAN1, ZKSCAN3, ZKSCAN5, ZNF135, ZNF136, ZNF140, ZNF143, ZNF148, ZNF157, ZNF16, ZNF175, ZNF184, ZNF189, ZNF211, ZNF213, ZNF214, ZNF24, ZNF257, ZNF263, ZNF274, ZNF281, ZNF282, ZNF317, ZNF320, ZNF324, ZNF331, ZNF341, ZNF343, ZNF35, ZNF354A, ZNF354C, ZNF382, ZNF384, ZNF410, ZNF416, ZNF417, ZNF418, ZNF449, ZNF454, ZNF460, ZNF524, ZNF528, ZNF530, ZNF547, ZNF549, ZNF558, ZNF574, ZNF582, ZNF610, ZNF652, ZNF667, ZNF669, ZNF675, ZNF677, ZNF680, ZNF682, ZNF684, ZNF692, ZNF701, ZNF707, ZNF708, ZNF740, ZNF75A, ZNF75D, ZNF76, ZNF766, ZNF768, ZNF770, ZNF784, ZNF8, ZNF816, ZNF85, ZNF93, ZSCAN16, ZSCAN21, ZSCAN29, ZSCAN31, ZSCAN4
